Source: Rummagene, which extracts columns of genes from supplementary tables. Genes are given as human symbols even where the study used another organism, and not in the table's order.

Genes (38): ANXA1 APC ARF6 ARHGDIB ATP2A2 BCL6 CALR CCDC88B CD1D CD58 CD70 EGR3 EMILIN2 FERMT3 FNDC3A HLA-A IL4R IL6ST ITGA4 KIF14 METTL3 NFAT5 ONECUT2 PAWR PDPK1 PECAM1 PLAUR PNP PPM1F PPP1R12A PTPRJ ROCK1 ROCK2 SLK SMAD6 TOR1A TRPM7 XBP1
Column: 41375_2022_1696_MOESM4_ESM.xlsx-Adhesion_and_Migration-BIOLOGICAL_ADHESION
Caption: To explore the key targets and elucidate the mechanisms underlying METTL**3**  Supplementary Table 3

Genes (17): AKAP12 ANXA1 APC ARF6 BCL6 CALR FERMT3 HIF1A ITGA4 KIF20B ONECUT2 PDPK1 PECAM1 PPM1F ROCK2 SASH1 XBP1
Column: 41375_2022_1696_MOESM4_ESM.xlsx-Adhesion_and_Migration-POSITIVE_REGULATION_OF_CELLULAR_COMPONENT_MOVEMENT
Caption: To explore the key targets and elucidate the mechanisms underlying METTL**3**  Supplementary Table 3

Genes (28): ANXA1 ARHGDIB BCL6 CALR CCDC88B CD1D CD70 EGR3 FERMT3 HLA-A IL4R IL6ST ITGA4 KIF14 METTL3 NFAT5 ONECUT2 PAWR PDPK1 PLAUR PNP PPM1F PPP1R12A PTPRJ ROCK1 ROCK2 SLK XBP1
Column: 41375_2022_1696_MOESM4_ESM.xlsx-Adhesion_and_Migration-REGULATION_OF_CELL_ADHESION
Caption: To explore the key targets and elucidate the mechanisms underlying METTL**3**  Supplementary Table 3

Genes (19): ANXA1 BCL6 CALR CCDC88B CD1D CD70 EGR3 HLA-A IL4R IL6ST ITGA4 NFAT5 PDPK1 PLAUR PNP PPM1F PTPRJ ROCK1 XBP1
Column: 41375_2022_1696_MOESM4_ESM.xlsx-Adhesion_and_Migration-POSITIVE_REGULATION_OF_CELL_ADHESION
Caption: To explore the key targets and elucidate the mechanisms underlying METTL**3**  Supplementary Table 3

Genes (29): AKAP12 ANXA1 APC ARF6 ARHGDIB ATP2A2 BCL6 CALR DOCK10 FERMT3 HIF1A ITGA4 KIF14 KIF20B LMNA NR2F2 ONECUT2 PDPK1 PECAM1 PPM1F PTPRJ RAP2C ROCK1 ROCK2 SASH1 SLK TRIM58 VASH1 XBP1
Column: 41375_2022_1696_MOESM4_ESM.xlsx-Adhesion_and_Migration-REGULATION_OF_CELLULAR_COMPONENT_MOVEMENT
Caption: To explore the key targets and elucidate the mechanisms underlying METTL**3**  Supplementary Table 3

Genes (22): ANXA1 ATRX BCL6 BRCA2 COPS2 CTR9 HIF1A HSP90AA1 ITGA4 KIF14 LLPH MT2A NIN OSGIN2 PPM1F PTPRJ RNF6 RXRA SH3PXD2B STIL USP47 ZMPSTE24
Column: 41375_2022_1696_MOESM4_ESM.xlsx-Proliferation_related-GROWTH
Caption: To explore the key targets and elucidate the mechanisms underlying METTL**3**  Supplementary Table 3

Genes (14): ANXA1 ATRX BRCA2 COPS2 CTR9 HSP90AA1 ITGA4 LLPH NIN RNF6 RXRA SH3PXD2B STIL ZMPSTE24
Column: 41375_2022_1696_MOESM4_ESM.xlsx-Proliferation_related-DEVELOPMENTAL_GROWTH
Caption: To explore the key targets and elucidate the mechanisms underlying METTL**3**  Supplementary Table 3

Genes (43): ANXA1 APC ATAD5 BCL6 BIRC2 BIRC6 BMI1 BRCA2 BRIP1 CALR CCDC88A CCDC88B CD1D CD70 DICER1 EGR1 EGR3 HIF1A HLA-A IFIT3 IL4R IL6ST ITGA4 KIF14 KIF20B LMNA LST1 MYC N4BP2L2 NR2F2 PAWR PDPK1 PDS5B PHF14 PIAS1 PNP PTPRJ REST SKI SMAD6 VASH1 XBP1 ZMPSTE24
Column: 41375_2022_1696_MOESM4_ESM.xlsx-Proliferation_related-REGULATION_OF_CELL_POPULATION_PROLIFERATION
Caption: To explore the key targets and elucidate the mechanisms underlying METTL**3**  Supplementary Table 3

Genes (37): ADAR ANXA1 ATAD5 ATG5 BARD1 BCL6 BIRC2 BIRC6 DNAJA1 DNAJC3 EGR3 HIF1A HIPK3 HSP90B1 IFIT3 IL6ST KIF14 LMNA MYC NAA15 NAA16 NCOA7 OPA1 PDPK1 PIAS1 PLAUR REST ROCK1 SETX SMAD6 SQSTM1 STIL TMF1 TNFSF10 UFM1 USP47 XBP1
Column: 41375_2022_1696_MOESM4_ESM.xlsx-Others-NEGATIVE_REGULATION_OF_CELL_DEATH
Caption: To explore the key targets and elucidate the mechanisms underlying METTL**3**  Supplementary Table 3

Genes (47): AKAP12 ANXA1 ARPC5 ATAD3B ATAD5 ATG5 ATP11B BCL6 CCDC88B CD1D CD58 CD68 CD70 CHI3L1 CTSL DEGS1 DNAJC13 DNAJC3 DOCK10 EGR1 EGR3 FERMT3 GAPT GLIPR1 GPHRB HLA-A HSP90AA1 IL4R IL6ST ITGA4 LST1 METTL3 NEU1 PAWR PDPK1 PECAM1 PJA2 PLAUR PNP POU2F2 PTPRJ QSOX1 RAP2C RIF1 RNASE2 ROCK1 XBP1
Column: 41375_2022_1696_MOESM4_ESM.xlsx-Others-CELL_ACTIVATION
Caption: To explore the key targets and elucidate the mechanisms underlying METTL**3**  Supplementary Table 3

Genes (813): AADAT ABCA6 ABCA9 ABCC1 ABHD17C ABTB2 ACKR3 ACOT11 ACSF2 ACTN4 ADAM12 ADAM28 ADGRE5 ADGRF3 ADGRL1 ADGRL3 ADM2 AGAP3 AHNAK2 AIMP1 AKT3 ALCAM ALDH1A3 ALG10 ALG13 AMN1 AMT AMZ1 ANKRD24 ANKRD26 ANKRD28 ANKRD36B ANKRD42 ANKS6 ANTXR2 ANXA2R APOBEC3F APOBEC3G APOL4 APOLD1 APP APPL1 AR ARAP2 ARHGAP25 ARL14EP ARL5B ARMC2 ARMCX2 ASB2 ASCC1 ASTL ATF3 ATG101 ATG9B ATP11C ATP1B1 AXDND1 AZIN2 B3GNT5 BAALC BACE1 BANP BBS10 BCAR3 BCL2L14 BCL7A BEND4 BEND6 BET1 BFSP1 BHLHE41 BIVM BLMH BLNK BMF BMP1 BRME1 BRSK1 BSPRY BTN2A2 C11orf71 C12orf57 C15orf61 C17orf67 C19orf81 C1QTNF1 C1RL C1orf216 C2CD2 C2orf92 C6orf120 C7orf25 CA11 CABLES1 CALCRL CALHM6 CALN1 CAPNS2 CARD11 CARMIL2 CASKIN2 CASP4 CASTOR1 CATSPER2 CBLN3 CBR3 CBY1 CCDC148 CCDC18 CCDC183 CCDC194 CCDC200 CCDC40 CCND1 CCNYL1 CD109 CD200 CD74 CD80 CD82 CDHR2 CDKN1C CEBPE CEP112 CEP43 CERS6 CFAP157 CFAP20 CFAP92 CHIT1 CHMP1B CHMP5 CHRDL1 CHST11 CIB2 CIBAR1 CIITA CIMAP1C CIMAP3 CISH CKB CLDND2 CLEC10A CLEC2B CLEC3B CLIC4 CLMP CLU CNKSR3 COBLL1 COL24A1 COLGALT2 COQ7 COX17 COX6B2 CP CPED1 CPNE2 CRACDL CRADD CREM CRIM1 CRIP2 CRISPLD1 CRLF1 CSTF3 CTSC CXCL3 CXCL8 CYB561 CYB5B CYFIP2 CYP2S1 CYP46A1 DAB2 DALRD3 DAPK1 DCHS1 DENND6B DERL3 DHFR2 DHTKD1 DLGAP3 DNAH12 DNAI7 DNAJA1 DNAJB5 DNAJC1 DNM1 DOCK1 DPH3 DPP4 DSCAML1 DSE DSG2 DTWD1 DUSP14 DUSP2 DUSP22 DUSP5 DXO DYNC2I1 DYNLT5 DZIP1L EBF4 EDARADD EDEM1 EEF1AKMT1 EEF1AKMT3 EFNA1 EHF EID2B ELANE ELMO1 EMILIN1 EMP1 EMSY ENAH ENAM ENHO ENTPD7 ENTR1 EOLA1 EPAS1 EPHB3 ERCC1 ERCC6L2 EREG ERLN ERO1B ETFBKMT ETFRF1 ETHE1 ETV3L EVPL EXOC2 F2RL1 FAAH FAM124A FAM124B FAM131B FAM171A1 FAM171B FAM174B FAM177B FAM186B FAM86B1 FASTKD4 FBXO48 FCER1A FGGY FILIP1 FIZ1 FLNC FMC1 FOLH1 FOSB FOXF1 FOXP1 FSTL3 FUT2 FZD2 GABRR2 GAL3ST2 GALNT12 GALNT4 GAS6 GCH1 GEM GGT5 GHR GIPR GJC2 GLI3 GLO1 GLS GMPPB GNA12 GNA15 GOLGA8A GOLGA8B GOLGA8R GPR157 GPR161 GPR174 GPR63 GPRASP3 GPRC5B GPRC5C GPX3 GRAMD1A GRAPL GRID2IP GRIP1 GSTM5 GTF2IRD1 GTPBP10 GUCY1A1 GUCY2D GVQW3 H2BC8 HADH HDGFL2 HEATR5B HECW2 HEMK1 HEXD HEXIM2 HHLA2 HIP1 HLA-DMA HLA-DMB HLA-DPB1 HLA-DQA1 HLA-DQB2 HLA-DRA HLA-DRB5 HMGA2 HNRNPC HOMER2 HOPX HPS5 HRH2 HS3ST3B1 HSD11B1 HSPA4L HSPA8 HSPB1 HUWE1 IAH1 ICAM5 IDH3A IDS IER2 IFI16 IGFBP2 IGFBP6 IGSF9 IL12A IL18 IL1B IL6 INTS13 INTS6 INVS IQCJ-SCHIP1 IRAK2 IRF7 IRGM ITGA5 ITGB8 ITM2C ITPR1 JAG1 JAM2 JCAD JCHAIN JPH1 JRKL JUN JUND KANK1 KATNBL1 KCND1 KCNK16 KCNK17 KCTD3 KIF6 KIF9 KIRREL3 KL KLF6 KLHL23 KMO KRCC1 KRIT1 KSR1 KTN1 L3HYPDH L3MBTL4 LAYN LDHAL6B LETM2 LIF LIMCH1 LIN37 LLGL2 LMO2 LOC102723996 LOC389831 LOC730098 LOXL1 LPAR1 LPIN1 LPO LPXN LRCH3 LRIF1 LRP4 LRP5 LRP6 LRRC36 LRRC41 LRRC70 LRRFIP2 LRRK1 LRTM3 LSMEM1 LSP1 LTO1 LYSMD1 MAFF MAGED4 MAGED4B MAGEF1 MANF MAP1A MAP3K15 MAP7D3 MAPK11 MAT2A MCL1 MDGA1 ME3 MECOM MED31 MEF2C MESD METTL21A METTL23 METTL3 MICOS10-NBL1 MITD1 MMP11 MPDZ MPP2 MPP3 MPZ MRC1 MREG MROH7 MRPL15 MRPL57 MTHFD1L MTIF3 MTMR1 MYL5 MYO18A MYO1B MYO1E MYOZ3 N4BP2L1 N4BP2L2 N4BP3 NANOS3 NAPSA NBDY NBL1 NCALD NCOA7 NDRG2 NDRG4 NECAB1 NEURL3 NFKBID NFKBIL1 NFKBIZ NHSL3 NIPAL4 NIT1 NOL3 NOPCHAP1 NOTCH3 NPDC1 NPR2 NPW NR3C1 NR4A1 NR4A3 NRARP NRIP1 NRP1 NRP2 NRXN2 NSRP1 NSUN6 NSUN7 NT5E NTRK1 NUDCD1 NUDT5 NUDT7 NUP58 NYNRIN OAF OBSL1 ORAI1 OSBPL1A OTOA OVCH1 OXER1 OXTR P2RY14 P2RY6 PALD1 PAPLN PAQR6 PATL2 PCED1A PDE6G PDE7A PDGFRB PDZD2 PEF1 PFKP PGM5 PHGDH PHOSPHO2-KLHL23 PHYKPL PIK3R3 PIM2 PINLYP PIPOX PITPNB PLA2G6 PLA2R1 PLAGL1 PLCB1 PLCXD1 PLEKHG5 PLP1 PLPP5 PLSCR1 PLSCR2 PLSCR4 PLXND1 PMP22 PNN POC1B-GALNT4 PODXL POGLUT2 POSTN PPA1 PPAN PPIL6 PPP1R10 PPP1R13L PPP1R15B PPP3CC PRCD PRDM8 PRMT2 PROC PROCR PRODH PRR5L PRRG1 PRRG2 PRTN3 PRXL2A PSMA6 PTCH2 PTGIR PTGR2 PTGS2 PTP4A3 PTPRM PURB PVR PXT1 RAB11A RAB13 RAB17 RAB26 RAB4B RAB7B RAB9B RAD51D RAG1 RASA4B RASAL3 RASD1 RASL10A RASL11A RBKS RBM12B RBM14 RCN1 RDH13 RECQL5 RFTN1 RGS17 RGS5 RGS9 RHCG RHPN1 RIBC2 RIGI RIPK2 RNASEH2B RNF145 RNF223 ROBO3 ROMO1 RPAP2 RPH3AL RPL17 RPL36A RPP25 RPP25L RPS13 RPS16 RPS6KA3 RRBP1 RSBN1L RTKN RUNX1 RUNX2 S100A1 S100Z SAMD9L SATB1 SCAMP5 SCAPER SCD5 SCN3B SCN4A SCN9A SCRN1 SCUBE3 SCYL3 SDCBP2 SDHC SEC61A2 SEC61B SEMA3A SEPHS2 SEPTIN11 SERPINB9 SERPINF2 SH3RF1 SH3TC2 SH3YL1 SHANK1 SHANK3 SIGLEC6 SLC12A7 SLC12A8 SLC16A13 SLC16A2 SLC22A12 SLC26A7 SLC29A2 SLC2A5 SLC35A2 SLC35G2 SLC35G6 SLC35H1 SLC37A3 SLC39A14 SLC50A1 SLC5A3 SLC5A5 SLC8A3 SLC9A7 SMAD1 SMAD6 SMG9 SMIM33 SMPD3 SNAI1 SNRPN SOCS2 SORBS3 SPACA9 SPAG1 SPAG4 SPARC SPATC1 SPATS2L SPIRE2 SPNS3 SRC SRP54 SRPX SRPX2 SRSF2 SRSF3 SRSF7 SSBP2 SSC5D SSPN ST3GAL1 ST7L STARD10 STAT4 STBD1 STK3 STK33 STON2 SUPT3H SV2A SVIL SYNPO2 TAFA2 TAGAP TAGLN2 TAS2R3 TBC1D10A TBC1D3 TBC1D3D TBC1D3I TCAIM TCEAL3 TCTN3 TERF2 TERT TEX30 TF TFB1M TFPI TGFBR1 THBD TIFA TIGD7 TIMMDC1 TINAGL1 TM4SF1 TMEM106A TMEM107 TMEM205 TMEM223 TMEM69 TNFAIP8 TNFSF4 TOB2 TPD52 TPM2 TRA2B TRAF1 TRAM1 TRAPPC5 TRDMT1 TRIM5 TRIM72 TRPS1 TRPT1 TRPV1 TSPAN31 TTC23 TTC24 TTC28 TTC34 TTC4 TUT1 TXN TXNRD3 UBE2E2 UCN2 UNC5B UPF3B UQCC2 URAD USE1 UTP6 VIM VSIG10 VSTM4 WBP2NL WDFY2 WDFY4 WDR74 WHRN WNT9A WRAP53 XBP1 XCR1 YARS2 ZAR1L ZBED5 ZBED6 ZBED8 ZBTB25 ZBTB46 ZBTB48 ZC3H12C ZCCHC14 ZDHHC13 ZFAT ZFHX2 ZNF140 ZNF302 ZNF311 ZNF347 ZNF397 ZNF425 ZNF445 ZNF512 ZNF514 ZNF546 ZNF572 ZNF610 ZNF681 ZNF70 ZNF726 ZNF763 ZNF780B ZNG1B ZNG1E ZSCAN30 ZSCAN31 ZSWIM3
Column: 41375_2022_1696_MOESM2_ESM.xlsx-up-logFC
Caption: with potential for clinical application, we firstly analyzed RNA sequencing (RNA-seq) data from the GSE**1**  Supplementary Table 1

Genes (696): ABCA1 ABCG1 ACE ACKR3 ACOD1 ACOT1 ACOT2 ACOT6 ACOT8 ACOX2 ACSL4 ACSL5 ACY3 ADAM8 ADAR ADCY3 ADGRB1 ADORA2A ADPRH AHR AIRE ALAS1 ANGPTL4 ANGPTL6 ANKRD22 AP3S2 APEX2 APH1A APOBEC3G APOL2 APOL3 ARAP2 ARHGAP25 ARHGAP31 ARHGEF10L ARL14EPL ASB2 ASTL ATP5PO ATP6V1E1 ATP6V1G3 B3GNT3 B3GNT7 B4GALT5 BAK1 BATF BATF2 BATF3 BCL2A1 BCL6B BET1 BID BIN1 BMP8A BST2 BTBD17 BTNL2 BTNL8 C10orf71 C10orf88 C10orf95 C11orf68 C19orf25 C19orf67 C1QTNF1 C1orf74 C21orf91 C22orf15 C2orf80 C4orf36 C6orf62 CALHM6 CALN1 CASR CBLN3 CCDC194 CCDC28B CCDC71L CCL19 CCL22 CCL24 CCL25 CCL26 CCL3 CCL3L1 CCL3L3 CCL4 CCL4L1 CCL4L2 CCL5 CCL7 CCL8 CCM2L CCND1 CCRL2 CD1D CD274 CD300A CD34 CD40 CD70 CD74 CD80 CD82 CD86 CDC42EP1 CDC42EP2 CDC42EP3 CDC42EP5 CDH15 CEACAM21 CEP72 CETP CHMP5 CHST7 CIITA CINP CISH CLDN1 CLDN7 CMPK2 CMTM2 CNDP2 CNN1 COASY COPB2 COPG1 COX17 COX7B2 COXFA4L3 CPNE3 CREB3 CRYAA CSAG2 CSAG3 CSF2 CSF2RB CSF3 CSKMT CSRP3 CST6 CTSV CTU1 CWC22 CXCL10 CXCL11 CXCL13 CXCL5 CXorf65 CYB561A3 CYB5A CYB5B CYB5R1 CYREN DAPP1 DAW1 DDO DEGS1 DES DEXI DHRS7B DHX58 DLGAP3 DLL1 DMBX1 DNAAF1 DNAI2 DNAJA1 DNAJB4 DNER DOK1 DPEP2NB DTX3L DUSP2 DUSP29 DUSP7 ECE1 EEF2KMT EFNB1 EGLN1 EHD1 EHF EI24 EIF4A3 ELAC1 ELFN2 EMC9 ENPP2 ENPP7 EPHB3 EPSTI1 ESRRA ETS2 F2RL1 F2RL3 F8A2 FABP6 FAM120AOS FAM171A2 FAM177B FAM181A FAM50B FAS FBXO6 FCN3 FCSK FGF20 FJX1 FMR1NB FOXA1 FRMD8 FZD6 G6PC1 GALE GALNT12 GALNT4 GBP3 GBP4 GCH1 GCSAM GGA3 GGT5 GGTLC3 GH1 GJA3 GMPPB GNAI1 GPIHBP1 GPR137 GPR21 GPR31 GPRC5B GPSM3 GPX3 GRINA GSDME GSK3A GSTM5 GSTO1 GTF2E1 GTPBP2 GXYLT2 HAVCR1 HAVCR2 HCAR1 HDAC3 HDDC3 HDHD3 HELB HELZ2 HERC6 HEXIM2 HIGD1C HK2 HLA-B HLA-C HLA-DMA HLA-DOA HLA-DPA1 HLA-DPB1 HLA-DQA1 HLA-DQB1 HLA-DQB2 HLA-DRA HLA-DRB1 HLA-DRB5 HLA-E HLA-F HMGA1 HNRNPCL1 HRH1 HSPA1A HSPA1B HSPB1 HTR1A HUWE1 ICAM1 ICAM5 IDO1 IDO2 IFI35 IFI44 IFI44L IFI6 IFIH1 IFIT1 IFIT3 IFIT5 IFITM3 IFNAR2 IFNE IGFBP1 IL12B IL12RB1 IL15 IL15RA IL1A IL1B IL1RN IL23A IL27 IL2RG IL7 INPP5B INPP5F INSM1 INTS5 IPPK IRAK1 IRAK2 IRF1 IRF5 IRF7 IRF8 IRF9 ISCA2 ISG15 IST1 ITPKC JAGN1 KBTBD8 KCNE5 KCNJ4 KCNMB1 KCNN1 KCNN4 KCNRG KCTD11 KCTD14 KDM4D KIAA0040 KIF17 KLHDC7B KLHL12 KLHL6 KMO KRT31 KRT7 KRT79 KRTAP25-1 LAMA3 LAP3 LASP1 LDHA LDHAL6B LDLRAD2 LGALS9 LIMK2 LIMS2 LMO2 LRRC75B LSP1 LTAP1 LY6E LY6H LY6K LY86 LYNX1-SLURP2 LZTS2 MACC1 MAD2L2 MAG MAGEA2 MAGEB1 MAGED4 MAP3K11 MAS1 MATR3 MBD1 MCOLN2 MED18 MED29 MFAP1 MFSD12 MGLL MGMT MIA MICAL1 MICOS10 MMP1 MMP24OS MMRN1 MN1 MNMIP1 MON1B MPC1L MPDU1 MPP3 MPZL2 MRC1 MRPL14 MRPL15 MRPL17 MRPL18 MRPL39 MRPS10 MRPS18A MRPS24 MSGN1 MT1M MTCH1 MTFP1 MTHFR MX1 MX2 MYBPH MYC MYDGF MYRF NACC1 NAGS NAPA NAT1 NBN NCOA7 NDUFB8 NDUFS2 NECAP2 NEDD9 NEURL3 NEUROG3 NFKB1 NFKBIL1 NIPA2 NLRP4 NMB NMBR NMI NMT1 NOC3L NOXO1 NSDHL NUB1 NUP62 OAS1 OAS2 OAS3 OASL OBI1 OBP2A OCSTAMP ODAPH OGFR OR5M11 OTOA OTOF PAOX PARP14 PARP9 PBX2 PCDHB9 PDCL2 PELO PERP PEX19 PFKP PGAM1 PGAM4 PGF PHF11 PHF23 PHLDA2 PI4K2B PIK3CD PIK3CG PIK3R5 PIP5K1A PLA1A PLA2R1 PLAU PLBD1 PLEKHA7 PLEKHO1 PLSCR1 PML PNMA5 PNOC PNPLA5 PNPT1 POLR1H PPIAL4C PPIB PPP1R3G PPP4R4 PRDX4 PRICKLE3 PRKAB1 PRKAG1 PRKAG3 PRKD2 PRODH2 PRR5L PRSS22 PSMA6 PSMB8 PSME3 PTGS2 PUS10 PYM1 RAB24 RAB39A RAPGEF1 RBM42 RDH11 REC8 RET RFTN1 RGL1 RGS10 RHBDD3 RHBDF2 RHOF RIBC2 RIPK2 RNF144B RNF185 RNF31 RPP25L RPS6KA1 RTCB RTP4 RUBCN RUFY4 S100A14 SACK1B SAMD14 SCAND3 SCARF1 SCD SCN4A SCYL3 SDCBP2 SDHD SEC24A SEC61A1 SEMA4B SEPHS2 SERINC2 SERPINA6 SERPINB2 SERPINB6 SERPINB9 SERPINE2 SF3B4 SH3PXD2A SHANK3 SHC1 SHFL SIAE SLAMF7 SLC12A7 SLC28A2 SLC35A2 SLC37A2 SLC41A2 SLC43A3 SLC4A3 SLC7A10 SLC9A7 SLC9A8 SLCO4A1 SMAD3 SMARCA1 SMG9 SMPD1 SNX20 SOD2 SOD3 SP100 SP110 SPIB SPINK1 SPINT2 SPRR2F SPSB2 SQLE SRC SREBF1 SRI SRP54 ST3GAL2 ST6GALNAC4 ST6GALNAC6 ST8SIA4 STARD5 STARD8 STAT1 STAT2 STEAP4 STIP1 STK10 STX12 STX18 SYNGR2 SYP TACO1 TAGAP TAP1 TAP2 TAPBP TATDN2 TATDN3 TBL2 TCOF1 TDG TDRD7 TEX30 TFPI2 THAP3 TICAM2 TIFA TIMM10 TIMM17B TIPE1 TJAP1 TKTL1 TLR7 TM2D2 TM4SF4 TMEM120A TMEM140 TMEM151A TMEM225B TMEM268 TMEM273 TMEM38B TMEM51 TMEM69 TMEM72 TNF TNFAIP1 TNFAIP6 TNFAIP8 TNFRSF1A TNFRSF25 TNFRSF9 TNFSF10 TNFSF8 TNIP1 TNIP2 TNN TNNC1 TNNI2 TNNT3 TOMM34 TP53I11 TPMT TPRA1 TRAF1 TRAF3IP2 TRAFD1 TRIM21 TRIM25 TRIM34 TRIM56 TRMT5 TRNAU1AP TRPV2 TTI2 TVP23B TXN2 UBAC2 UBE2Z UBLCP1 UGT1A8 UNC93B1 UPB1 UPK3B USP18 VAV1 VGF VHL VPS25 VPS39 VWA5A WARS1 WRAP53 XAF1 XIAP XIRP1 XPNPEP2 YIPF1 ZDHHC18 ZFPM2 ZG16B ZGLP1 ZNF185 ZNF200 ZNF217 ZNF385A ZNF526 ZNF579 ZNF821 ZNF883 ZNFX1 ZNG1B
Column: 41375_2022_1696_MOESM2_ESM.xlsx-down-logFC
Caption: with potential for clinical application, we firstly analyzed RNA sequencing (RNA-seq) data from the GSE**1**  Supplementary Table 1

Paper: PMC9613467
